Paper: PMC10121618 (part 1 of 2)
Gene lists read by software from the paper's tables and supplementary files (Rummagene). Names were converted to human gene symbols, whatever the organism studied; row order is not kept.

Column: 41467_2023_38001_MOESM18_ESM.xlsx-Sheet1-Accession_Genes
Caption: condition with at least 3 unique peptides per protein (FDR < 0.01, Supplementary Data **15**)  Supplemental Data 15
Genes (1238): AATF, ABCD2, ABCE1, ABCF1, ABCF2, ACAA1, ACAD9, ACADL, ACADM, ACADS, ACAT1, ACLY, ACOT2, ACOT7, ACSF2, ACSL1, ACSL5, ACTB, ACTG1, ACTN1, ACTN3, ACTN4, ACYP1, ADA, ADD1, ADH5, ADK, ADNP, ADRM1, AGK, AGO2, AGPS, AHCTF1, AHCY, AHSA1, AHSG, AIFM1, AIMP1, AIMP2, AIP, AKAP8, ALDH18A1, ALDH2, ALDOA, ALYREF, AMPD2, ANXA1, ANXA11, ANXA2, ANXA3, ANXA4, ANXA5, ANXA6, ANXA7, AP1B1, AP1G1, AP1S1, AP2M1, APEH, APEX1, API5, APMAP, APOA1, APOB, APOH, AQP1, ARCN1, ARF1, ARF3, ARF6, ARHGAP45, ARL3, ARL6IP5, ARL8B, ARPC2, ARPC3, ARPC4, ARPC5, ARRB1, ARSB, AS3MT, ASH2L, ASNS, ATAD1, ATOX1, ATP5F1E, ATP5ME, ATP5MG, ATP5PD, ATP5PF, ATP5PO, ATP6V1F, ATRX, ATXN10, AURKB, BAG1, BAG2, BAG6, BANF1, BASP1, BAX, BAZ1A, BAZ1B, BCAS2, BCAT2, BIN1, BIN2, BLMH, BLVRB, BOLA1, BOLA2, BOP1, BPHL, BRD4, BTAF1, BTF3, BTK, BUB3, BUD31, BZW1, BZW2, C1QBP, C6orf58, C9orf78, CAB39, CALM1, CALM2, CALM3, CALR, CALU, CAND1, CAP1, CAPG, CAPZB, CASC3, CASP1, CASP2, CASP3, CASP7, CASP8, CBR1, CBX1, CBX3, CBX5, CCAR1, CCAR2, CCN6, CCT6A, CD34, CD44, CD47, CD48, CD63, CDC37, CDC40, CDC42, CDC5L, CDC73, CDK1, CDK2, CDK4, CDK6, CDV3, CELF1, CELF2, CENPV, CETN2, CETN3, CFB, CFDP1, CHAF1A, CHAF1B, CHCHD4, CHD4, CHDH, CHERP, CHTOP, CIRBP, CISD2, CKAP4, CKAP5, CKS1B, CLIC1, CLIC4, CLINT1, CLIP1, CLPP, CLU, CMC1, CMC2, CNBP, CNDP2, CNN2, CNOT1, CNPY2, CNPY3, COMP, COMT, COPA, COPB1, COPB2, COPE, COPG1, COPG2, COPS4, COPS5, COPS8, COPZ1, CORO7, COTL1, COX17, COX20, COX5A, COX5B, COX6C, COX7C, CPNE1, CPNE2, CPNE3, CPSF1, CPSF2, CPSF4, CPSF6, CPSF7, CPT1A, CPT2, CREB1, CREG1, CRIP1, CRKL, CRLF1, CRLF3, CROCC, CSDE1, CSE1L, CSK, CSN2, CSN3, CSNK2B, CSRP1, CSTF2, CSTF3, CTBP1, CTCF, CTR9, CTSA, CTSG, CTU2, CUL3, CUL4B, CUL5, CUX1, CWC15, CWC22, CWC27, CWF19L1, CYB5A, CYB5B, CYCS, CYP21A2, CZIB, DBNL, DCAF8, DCPS, DCTN1, DCTN2, DCUN1D1, DDAH2, DDB1, DDI2, DDOST, DDX1, DDX17, DDX18, DDX21, DDX27, DDX3X, DDX42, DDX46, DDX47, DDX49, DDX5, DDX52, DDX56, DDX6, DECR1, DEK, DENR, DERA, DGKZ, DHFR, DHRS1, DHRS4, DHX15, DHX9, DIS3, DKC1, DLD, DNM1L, DNM2, DNMT1, DNPEP, DNPH1, DOCK2, DPM1, DPP3, DPY30, DR1, DRG1, DTD1, DUS3L, ECH1, ECI1, ECPAS, EDC4, EDF1, EEF1A1, EEF1B2, EEF1D, EEF1G, EEF2, EEFSEC, EHD1, EIF1, EIF2A, EIF3A, EIF3B, EIF3C, EIF3D, EIF3E, EIF3F, EIF3G, EIF3H, EIF3I, EIF3K, EIF3L, EIF3M, ELAVL1, ELF1, ELMO1, ELOA, ELOB, ELOC, EMB, EMD, ENY2, EPS15, ERAP1, ERG, ERH, ERP29, ERP44, ESF1, ESYT1, ETFA, ETFB, ETHE1, EWSR1, EZH2, F13A1, FABP5, FAS, FBLN1, FBN1, FDPS, FEN1, FERMT3, FIS1, FIZ1, FKBP2, FKBP3, FKBP4, FKBP5, FKBP8, FLI1, FLII, FLNA, FLNB, FMNL1, FMR1, FN1, FNBP1, FRG1, FTO, FUBP1, FUS, FXR1, FXR2, G3BP1, G3BP2, G6PD, GABPA, GALK1, GANAB, GAR1, GATM, GBP2, GBP4, GCN1, GCSH, GFM1, GGH, GINS3, GIT2, GLOD4, GLRX3, GLRX5, GLYR1, GMFB, GMFG, GMPPB, GMPR, GNAI2, GNAI3, GNL3, GPD2, GPX1, GPX4, GRB2, GRHPR, GRN, GSTM1, GSTM5, GSTO1, GSTP1, GSX1, GTF2B, GTF2I, GTPBP4, H1-0, H2AZ1, H2AZ2, HACD3, HADHA, HADHB, HAT1, HCFC1, HCLS1, HDAC1, HDAC2, HDDC2, HDGF, HDHD2, HELLS, HEMGN, HEXB, HIBCH, HINT1, HINT2, HK1, HK3, HM13, HMGA1, HMGB1, HMGB2, HMGB3, HMGCL, HMGN2, HMGN5, HMOX2, HNRNPC, HNRNPD, HNRNPF, HNRNPK, HNRNPL, HNRNPM, HNRNPU, HPF1, HPRT1, HSD17B10, HSDL2, HSPA9, HSPB8, HTRA2, HUWE1, HYOU1, HYPK, IDE, IDH3A, IGBP1, IKZF1, IL16, ILF2, ILF3, ILK, ILKAP, IMP3, IMPA1, IMPA2, INPP5D, IPO4, IPO5, IPO7, IPO9, ISOC1, ISY1, ISYNA1, ITIH2, ITIH3, ITIH4, ITPA, ITPR1, IVD, IWS1, KDM1A, KHSRP, KIF11, KIF15, KIF1B, KIF22, KIF2A, KIF2C, KIF4A, KIF5B, KIFAP3, KIT, KNG1, KPNB1, KRR1, KTN1, LAMP2, LARP1, LARP4, LARP7, LASP1, LBR, LDHA, LEO1, LETM1, LIMD2, LIMS1, LMAN1, LMAN2, LMNA, LMNB1, LMNB2, LMO2, LRCH4, LSM2, LSM3, LSM4, LSM5, LSM6, LSM8, LSP1, LUC7L, LUM, LY6E, LYAR, LZIC, MACF1, MAGOHB, MAK16, MANF, MAP1S, MAP2, MAP4, MAPK1, MAT2B, MATR3, MAX, MAZ, MBD2, MBD3, MBNL1, MCFD2, MCM2, MCM3, MCM4, MCM5, MCM6, MCM7, MCMBP, MCTS1, MDC1, MEAF6, MECP2, MECR, MEMO1, MEPCE, MESD, MIF, MLEC, MOB1A, MOB1B, MOGS, MPHOSPH10, MPI, MRI1, MRTO4, MSH2, MSH6, MSI2, MSRA, MT-CO2, MT-CYB, MTA1, MTA2, MTAP, MTCH2, MTDH, MTPN, MTREX, MYCBP, MYDGF, MYG1, MYH1, MYH3, MYH4, MYH7, MYH8, MYH9, MYL1, MYL3, MYL6, MYO1G, MYOZ1, NAA10, NAA15, NAA40, NAA50, NACA, NAMPT, NAPSA, NASP, NAT10, NCBP1, NCEH1, NCF4, NCKAP1, NDRG1, NEDD4, NEDD8, NELFA, NELFB, NFKB1, NFU1, NHP2, NIP7, NIPBL, NIT2, NLE1, NME1, NME2, NMI, NMT1, NOC2L, NOC3L, NOL11, NOL7, NOLC1, NOMO1, NONO, NOP10, NOP14, NOP16, NOP2, NOP56, NOP58, NPC2, NPLOC4, NPM1, NPM3, NR3C1, NRDC, NSF, NSUN2, NT5C, NUB1, NUBP2, NUCB1, NUCKS1, NUDC, NUDT21, NUDT5, NUFIP2, NUMA1, NUP35, NUP37, NUP43, NUP50, NUP54, NUP58, NUP62, NUP85, NUP88, NUP93, NUP98, NUTF2, NVL, NXF1, NXT1, OARD1, OAT, OBSCN, OGT, OLA1, OPA1, OSTF1, OTUB1, OTUD4, OXSR1, P4HB, PA2G4, PABPC1, PABPN1, PADI4, PAF1, PAFAH1B1, PAIP2, PAK2, PALM, PARK7, PARN, PARP1, PARVG, PBDC1, PBRM1, PCBP1, PCBP2, PCCA, PCCB, PCNA, PCNP, PDCD11, PDCD4, PDCD5, PDCD6, PDCL3, PDIA3, PDIA4, PDIA6, PDK3, PDS5A, PDS5B, PDXK, PEBP1, PELP1, PEPD, PFDN2, PFDN5, PFDN6, PGAM1, PGK1, PGM1, PGM2, PGP, PHAX, PHB1, PHB2, PHF5A, PHF6, PHGDH, PHPT1, PIN1, PIN4, PKN1, PLAC8, PLCG2, PLEC, PLEK, PLIN3, PLRG1, PMF1, PML, PMM2, PMPCB, PNKP, PNO1, POLDIP3, POLR1C, POLR1F, POLR1G, POLR2A, POLR2B, POLR2C, POLR2D, POLR2I, POLR2J, PPARD, PPIA, PPIB, PPID, PPIE, PPIF, PPIG, PPIH, PPIL2, PPIL3, PPM1G, PPP1CA, PPP1CB, PPP1R3A, PPP2R1A, PPP4C, PPP4R2, PPP5C, PPP6R1, PPP6R3, PPT1, PQBP1, PRDX1, PRDX2, PRDX3, PRDX4, PRDX5, PRDX6, PREP, PRG2, PRKAG2, PRMT1, PRPF19, PRPF3, PRPF31, PRPS1, PRRC1, PRTN3, PSIP1, PSMD1, PSMD2, PSMD3, PSMD4, PSMD5, PSMD6, PSMD7, PSMD8, PSMD9, PSME1, PSME2, PSME3, PSME3IP1, PSMG1, PSMG2, PSPC1, PTBP1, PTBP3, PTGR1, PTH2, PTK2B, PTMA, PTPA, PTPRC, PUF60, PUM3, PURB, PUS7, PWP1, PWP2, PYCR2, PYGB, PYGL, PYM1, QDPR, RAB10, RAB14, RAB18, RAB1A, RAB1B, RAB21, RAB2A, RAB38, RAB44, RAB5C, RAB7A, RAB8A, RAB8B, RAC1, RAC2, RACK1, RAD21, RAD50, RALY, RAN, RAP1B, RBBP4, RBBP7, RBM12, RBM14, RBM15, RBM17, RBM22, RBM25, RBM26, RBM27, RBM28, RBM3, RBM34, RBM39, RBM42, RBM8A, RBP2, RBPMS, RCC1, RCC2, RCN1, RCN2, RCOR1, REST, RFC1, RFC2, RFC3, RFC4, RFC5, RGS10, RGS11, RHOA, RHOG, RIF1, RIPK1, RIPK3, RNPS1, ROMO1, RPAP3, RPE, RPF2, RPIA, RPL14, RPN1, RPN2, RPP30, RPS19BP1, RRBP1, RRM1, RRP1, RRP12, RRP1B, RRS1, RSL24D1, RSU1, RTCA, RTCB, RTF1, RTF2, RTN3, RTN4, RTRAF, RUNX1, RUNX3, RWDD1, SAAL1, SAE1, SAFB, SAFB2, SAP18, SARNP, SART3, SASH3, SBDS, SCAF4, SCFD1, SCLY, SCN2A, SCN5A, SCP2, SDHA, SDHB, SEC13, SEC63, SERPINF1, SET, SETD7, SF3A1, SF3A2, SF3A3, SF3B1, SF3B3, SF3B4, SF3B5, SF3B6, SFPQ, SFR1, SFXN1, SFXN3, SGTA, SIN3A, SIN3B, SKAP2, SKIC8, SKP1, SLC25A6, SLIRP, SLK, SLTM, SLU7, SMAP2, SMARCB1, SMC1A, SMC2, SMC3, SMC4, SMNDC1, SMU1, SND1, SNRPA, SNRPD1, SNRPD2, SNRPD3, SNW1, SNX1, SNX12, SNX2, SNX3, SNX5, SNX6, SON, SP1, SP110, SP3, SPAG1, SPAG7, SPCS1, SPCS2, SPCS3, SPI1, SPTA1, SPTBN1, SREK1, SRP14, SRP19, SRP54, SRP68, SRPK1, SRPRB, SRRM1, SRRM2, SRRT, SRSF1, SRSF2, SRSF3, SRSF4, SRSF5, SRSF6, SRSF7, SRSF9, SSBP1, SSBP2, SSBP3, SSRP1, STAG2, STAP1, STAT1, STAT3, STIP1, STK26, STK4, STMN1, STRAP, STX7, SUMO1, SUMO2, SUN2, SUPT5H, SUPT6H, SURF2, SURF6, SUZ12, SYF2, SYK, SYMPK, SYNC, TAL1, TAP1, TAP2, TAPBP, TBCA, TBCB, TBCD, TBL3, TCEA1, TDRD6, TECR, TERF2, TES, TFRC, TGFB1, THBS4, THOC2, THOP1, THRB, TIA1, TIAL1, TIMM13, TIMM29, TIMM44, TIMM50, TIMM8B, TIMM9, TIPRL, TKT, TLN1, TMA7, TMCO1, TMED3, TMOD3, TMX1, TMX3, TMX4, TNNC2, TNNI2, TNNT3, TNPO1, TOMM20, TOMM22, TOMM34, TOMM40, TOP1, TOP2A, TOP2B, TOX4, TP53RK, TPD52, TPD52L2, TPM1, TPM2, TPM3, TPM4, TPP1, TPP2, TPR, TPRKB, TPT1, TPX2, TRA2A, TRA2B, TRADD, TRAP1, TRAPPC14, TRIM28, TRIR, TRMT61A, TSFM, TSLIG1, TSN, TSNAX, TSR1, TTC1, TTLL8, TUFM, TUT7, TWF2, TXLNA, TXNL1, TXNRD1, TXNRD2, TYRP1, U2AF1, U2AF2, U2SURP, UBA1, UBA6, UBAP2, UBE2A, UBE2C, UBE2I, UBE2K, UBE2M, UBE2N, UBE2S, UBFD1, UBL4A, UBQLN2, UBR5, UBR7, UBTF, UBXN1, UBXN4, UBXN7, UCHL3, UCHL5, UFC1, UFM1, UHRF1, UMPS, UPF1, UQCC5, UQCR10, UQCRB, UQCRC1, UQCRC2, UQCRH, UQCRQ, USO1, UTP11, UTP15, UTP18, UTP20, UTP3, VAC14, VAMP8, VAPA, VASP, VAT1, VAV1, VBP1, VDAC1, VDAC2, VDAC3, VNN1, VPS29, VPS35, VPS39, VPS4B, VRK1, VRK3, WAC, WAS, WBP11, WBP2, WDHD1, WDR1, WDR12, WDR3, WDR33, WDR43, WDR46, WDR5, WDR74, WDR77, WDR82, WIPF1, WIZ, XAB2, XPO1, XPO5, XRCC1, XRCC5, XRCC6, XRN2, YLPM1, ZC3H4, ZFYVE19, ZMPSTE24, ZNF22, ZNRD2, ZPR1, ZW10, ZWINT, ZYX

Column: 41467_2023_38001_MOESM19_ESM.xlsx-Sheet1-Proteomic_2FC_FDR_0_1
Caption: FDR < 0.05 and proteins (Mass spectrometry analysis 2FC, FDR < 0.1) (Supplementary Data **16**)  Supplemental Data 16
Genes (788): AARS1, AATF, ABCF1, ABRACL, ACAA2, ACADM, ACAT1, ACIN1, ACSF2, ACTL6A, ACTN4, ACTR1A, ACTR2, ACTR3, ADH5, ADK, ADSS1, ADSS2, AGK, AIFM1, AIMP1, AIMP2, AK2, AK3, AKR1A1, AKR1B1, ALDH1A1, ALDH2, ALDH9A1, ALYREF, ANP32A, ANP32E, ANXA1, ANXA2, ANXA3, ANXA4, ANXA5, ANXA6, ANXA7, APBB1IP, APEX1, API5, ARCN1, ARHGAP45, ARID1A, ARPC1B, ARPC2, ARPC3, ARPC4, ARRB1, ATIC, ATOX1, ATP1A1, ATP1B3, ATP2A2, ATP5F1A, ATP5F1B, ATP5F1C, ATP5F1D, ATP5PD, ATP5PO, ATP6V1B2, ATP6V1F, ATRX, BAZ1B, BCAS2, BCLAF1, BIN2, BLVRB, BOLA2, BPHL, BRD4, BUD31, C1QBP, CA1, CA2, CACYBP, CALR, CALU, CAND1, CANX, CAP1, CAPG, CAPRIN1, CAPZA1, CAPZA2, CAPZB, CASP3, CAT, CBR1, CBX1, CCAR1, CCAR2, CCT2, CCT3, CCT4, CCT5, CCT6A, CCT7, CD34, CD44, CD48, CDC42, CDC73, CDK6, CELF2, CHAMP1, CHD4, CHDH, CHERP, CHORDC1, CHTOP, CIAPIN1, CIRBP, CKAP4, CLIC1, CMPK1, CNPY2, COMTD1, COPB1, COPB2, COPE, CORO1A, CORO1B, CORO1C, CORO7, COTL1, COX6B1, CPOX, CPSF2, CPSF4, CRKL, CRLF3, CSDE1, CSE1L, CSTB, CSTF2, CSTF3, CTNNBL1, CTSB, CTSD, CTSZ, DAZAP1, DBNL, DCPS, DCUN1D1, DDB1, DDI2, DDX1, DDX17, DDX18, DDX19A, DDX21, DDX27, DDX39B, DDX3X, DDX42, DDX46, DDX5, DDX56, DECR1, DEK, DHFR, DHX9, DIAPH1, DIS3, DLAT, DLD, DLST, DNAJA1, DNAJA2, DNAJC2, DNAJC8, DNAJC9, DNMT1, DNPH1, DNTTIP2, DOCK2, DPF2, DPY30, DRAP1, DYNC1H1, DYNC1I2, DYNLRB1, ECHS1, ECI1, ECPAS, EDC4, EEF2, EFTUD2, EIF1AX, EIF2S1, EIF3D, EIF3E, EIF3I, EIF3L, EIF4G2, EIF4H, EIF5, EIF5A, ELANE, ELAVL1, ELMO1, ELOC, EMB, ENO1, ENOPH1, ENY2, EPRS1, ERG, ERP44, ESD, ESYT1, ETFA, ETHE1, EZR, FASN, FEN1, FH, FIS1, FKBP3, FKBP4, FKBP5, FKBP8, FLNA, FMNL1, FNBP1, G3BP1, GANAB, GAR1, GATAD2B, GATM, GCLM, GDI2, GFM1, GFUS, GGH, GINS3, GLO1, GLRX3, GLUD1, GM2A, GMFG, GMPS, GNAI2, GNB1, GNB2, GOT2, GPI, GPX1, GSR, GSTM1, GSTO1, GSTP1, GTF2I, H1-1, H2AZ1, H2AZ2, H2BC26, H4C1, HADHA, HADHB, HARS1, HCFC1, HCLS1, HDGF, HDHD2, HDLBP, HIBADH, HIBCH, HIRIP3, HK1, HK3, HMGB1, HMGB2, HMGB3, HMGN2, HNRNPA1, HNRNPA2B1, HNRNPAB, HNRNPD, HNRNPDL, HNRNPF, HNRNPH1, HNRNPK, HNRNPL, HNRNPLL, HNRNPM, HNRNPU, HNRNPUL1, HNRNPUL2, HP1BP3, HPRT1, HSD17B4, HSP90B1, HSPA14, HSPA4, HSPA5, HSPA8, HSPD1, HSPE1, HSPH1, HYOU1, IDE, IDH2, IDH3A, IDH3G, ILF2, ILF3, IMMT, IMP3, IMPA2, IMPDH2, INPP1, IPO5, IQGAP1, IQGAP2, IRF2BP2, ISYNA1, ITGB1, ITPA, KARS1, KCTD12, KIF22, KIT, KPNB1, KRR1, LAMTOR5, LAP3, LARP1, LBR, LCP1, LGALS1, LGALS3BP, LGALS9, LIG1, LMNB1, LRRC47, LRRFIP1, LSM2, LSM4, LSM8, LUC7L, LUC7L2, LUC7L3, LYAR, MACROD1, MACROH2A1, MAK16, MANF, MAT2B, MATR3, MBD2, MCM4, MCM5, MCM6, MCM7, MEPCE, METAP2, MPO, MRI1, MRPL49, MRPS15, MRPS22, MRPS23, MRTO4, MSH2, MSI2, MSN, MT-CO2, MTAP, MTCH2, MTHFD1, MTHFD1L, MTPN, MYG1, MYH9, MYL12B, MYL6, NAA40, NACA, NAMPT, NANS, NAP1L4, NAPA, NARS1, NASP, NAT10, NAXE, NCAPD2, NDUFA10, NDUFA8, NDUFB10, NDUFB4, NDUFB5, NDUFS6, NDUFS8, NDUFV1, NDUFV2, NEDD4, NELFA, NIP7, NOC2L, NOLC1, NOMO1, NONO, NPM3, NSUN2, NT5C, NUB1, NUBP2, NUCB1, NUCLEOLIN, NUDT21, NUMA1, NUP107, NUP210, NUP50, NUP62, NUP93, NUTF2, OARD1, OAT, OCIAD1, OGDH, OLA1, OSBPL8, OSTF1, OTUB1, OXCT1, P4HB, PA2G4, PABPC1, PAFAH1B2, PAICS, PAK1IP1, PAK2, PAPOLA, PAPSS1, PARN, PARP1, PBRM1, PCBP1, PCK2, PCMT1, PCNA, PDCD4, PDCD5, PDCD6IP, PDCL3, PDHB, PDIA3, PDIA4, PDIA6, PEPD, PFAS, PFDN6, PFKL, PFN1, PGAM1, PGK1, PGLS, PGM2, PHB1, PHB2, PHPT1, PITPNA, PLA2G4A, PLCG2, PLEK, PNP, POLA2, POLD2, POLR1C, POLR2A, POLR2E, POR, PPA1, PPA2, PPIB, PPID, PPP2R2A, PPP4R2, PRCP, PRDX2, PRDX3, PRDX5, PRDX6, PREP, PRKAR1A, PRKAR2B, PRKCSH, PRPF19, PRPF3, PRPF40A, PRPS1, PRTN3, PSIP1, PSMA1, PSMA3, PSMA4, PSMA6, PSMA7, PSMB1, PSMB10, PSMB4, PSMB9, PSMC1, PSMC2, PSMC3, PSMC4, PSMC5, PSMC6, PSMD1, PSMD14, PSMD8, PSME1, PSME3, PSMG1, PSPC1, PTBP1, PTGES3, PTGR1, PTPN18, PTPN6, PTRH2, PUF60, PURB, PUS7, PXN, PYCARD, PYCR2, PYGL, QDPR, QRICH1, RAB10, RAB11B, RAB1B, RAB2A, RAB38, RAB44, RAB5C, RAB7A, RAB8B, RAC1, RACK1, RAD23B, RAE1, RAN, RANBP2, RANGAP1, RAVER1, RBBP4, RBBP7, RBM15, RBM17, RBM25, RBM39, RBMXL1, RCC2, RCOR1, RDX, RFC1, RFC2, RFC4, RHOA, RNF213, RNH1, RNMT, RNPEP, RPA1, RPAP3, RPE, RPF2, RPL10, RPL11, RPL12, RPL15, RPL17, RPL18, RPL18A, RPL22, RPL23, RPL28, RPL3, RPL38, RPL4, RPL5, RPL6, RPL8, RPN1, RPRD1B, RPS10, RPS12, RPS13, RPS14, RPS15A, RPS18, RPS2, RPS21, RPS26, RPS3, RPS4X, RPS5, RPS6, RPSA, RRM1, RRP12, RRS1, RSL1D1, RSU1, RTCB, RTF2, RUVBL1, RUVBL2, RWDD1, SAE1, SART1, SART3, SASH3, SCP2, SDHA, SDHB, SEC22B, SEC63, SELENBP1, SELENOF, SEPHS1, SEPTIN1, SEPTIN11, SEPTIN6, SEPTIN7, SEPTIN9, SERBP1, SF1, SF3A1, SF3A3, SF3B1, SF3B6, SFPQ, SFR1, SGTA, SH3BGRL, SHMT2, SKP1, SLC3A2, SMARCA4, SMARCA5, SMARCB1, SMARCC1, SMARCC2, SMARCD2, SMC1A, SMC2, SMC3, SMCHD1, SMU1, SND1, SNRNP70, SNRPA, SNRPB2, SNRPD1, SNRPD2, SNRPE, SNRPF, SNX3, SNX5, SORD, SP110, SP3, SPAG7, SPTAN1, SPTBN1, SRM, SRP19, SRP9, SRPRB, SRRT, SRSF1, SRSF3, SRSF7, SSR4, STIP1, STK26, STMN1, STOML2, STRAP, SUCLA2, SUCLG1, SUCLG2, SUN2, SUPT16H, SURF6, SUV39H1, SYMPK, SYNCRIP, TALDO1, TAP1, TARDBP, TBCA, TCEA1, TCOF1, TCP1, TFRC, THOP1, THRAP3, THUMPD1, TIMM50, TLN1, TMED10, TMEM43, TMPO, TOMM20, TOMM34, TOMM70, TOP2B, TPI1, TPP1, TPP2, TPR, TRA2B, TRIM28, TRMT112, TSN, TTC1, TUBA1C, TUBA4A, TXN, TXNDC12, TXNDC17, TXNDC9, TXNRD1, U2AF2, UAP1L1, UBA1, UBA2, UBAP2, UBAP2L, UBE2G1, UBE2I, UBE2K, UBE2M, UBQLN1, UBTF, UBXN7, UCHL3, UCHL5, UGGT1, UHRF1, UPF1, UQCR10, UQCRC1, UQCRC2, UQCRFS1, UQCRQ, USP5, VARS1, VCP, VDAC1, VDAC2, VDAC3, VIM, VPS4B, VRK1, VWA5A, WARS1, WBP11, WDR1, WDR12, WDR46, WDR5, WDR74, WDR77, XAB2, XRCC5, XRN2, YWHAB, YWHAE, YWHAG, YWHAH, YWHAQ, YWHAZ, ZC3H15, ZC3H18, ZC3H4, ZCCHC8, ZPR1, ZYX

Column: 41467_2023_38001_MOESM26_ESM.xlsx-Figure_1J-Figure_1J_BM_Stem_Progenitor_Chimerism; 41467_2023_38001_MOESM26_ESM.xlsx-Figure_1M-Figure_1M_Secondary_Transplant_BM_Stem_progenitor_Chimerism; 41467_2023_38001_MOESM26_ESM.xlsx-Figure_2C-Figure_2C_Autonomous_SYNCRIP_Primary_Transplants_Stem_Progenitor_Chimerism; 41467_2023_38001_MOESM26_ESM.xlsx-Figure_2F-Figure_2F_Autonomous_SYNCRIP_Secondary_Transplant_Stem_Progenitor_Chimerism
Genes (6): FUT1, LCK, MPP1, MPP2, MPP4, PPP1CB
